Paper: PMC11101411
Source: Rummagene, which extracts columns of genes from supplementary tables. Genes are given as human symbols even where the study used another organism, and not in the table's order.

Column: 41537_2024_473_MOESM1_ESM.docx-0-Single_Nucleotide_Polymorphisms
Genes (7): SREBF1 PGRMC1 SLCO1B1 INSIG1 SREBF2 UGT1A1 INSIG2
